Paper: PMC4496795
Source: Rummagene, which extracts columns of genes from supplementary tables. Genes are given as human symbols even where the study used another organism, and not in the table's order.

Column: srep12063-s2.xls-STAT1_subnetwork-Gene_symbol
Caption: Supplementary table S1
Genes (763): ABAT ABCG2 ABL1 ACACA ACADSB ACADVL ACAT2 ACE ACE2 ACHE ACKR1 ACSL1 ACSL4 ACTB ADD1 ADIPOQ ADIPOR1 ADIPOR2 ADM ADORA1 ADORA2A ADRA1A ADRA1B ADRA1D ADRA2A ADRA2B ADRA2C ADRB1 ADRB2 ADRB3 AGT AGTR1 AHR AKAP9 AKR1A1 AKR1C1 AKR1C3 AKT1 ALDH1A1 ALDH1A2 ALDOA ALOX5 ALOX5AP AMPD1 ANK2 ANKK1 ANXA1 AOC3 APLN APLNR APOA5 APOB APOC3 APOD APOE AR ARG1 ARID1A ATIC ATP1A1 ATP1A2 ATP1A3 ATP1B1 ATP4A ATP4B ATP7A BAD BAK1 BCHE BCL2 BCL6 BCR BDKRB2 BDNF BHMT BHMT2 BLK BRAF BRCA1 BRCA2 C5 C5AR1 CA1 CA2 CA4 CACNA1A CACNA1C CACNA1G CACNA1H CACNA2D2 CACNG1 CALM1 CALY CAMK2B CARM1 CASP3 CAT CAV1 CAV3 CBL CBR1 CBR3 CBS CCK CCL2 CCN1 CCN2 CCNB1 CCND1 CCR5 CDA CDH1 CDK1 CDK2 CDK5 CDKN1A CDKN1B CDKN2A CDKN2B CEBPD CENPU CES1 CES2 CETP CFTR CHEK1 CHRFAM7A CHRM1 CHRM2 CHRM3 CHRM4 CHRM5 CHRNA4 CHRNA7 CHST3 CISD1 CLCN6 CLCNKA COL3A1 COLEC12 COMT CORIN CRBN CREB1 CREBBP CRKL CRP CSF1R CSF3R CSK CSNK2A1 CTSD CTSK CXCL12 CYBA CYCS CYSLTR1 CYSLTR2 DCK DCLRE1B DCN DDR1 DDR2 DHFR DHODH DISC1 DKK3 DOK1 DPYD DRD1 DRD2 DRD3 DRD4 DRD5 DTNBP1 DUSP1 EEF2 EGFR EGR1 EIF2B5 EIF2S1 EIF2S2 EIF2S3 EIF3A EIF4A1 EIF4B EIF4E EIF4EBP1 EIF4G1 ELMO1 EP300 EPHX1 EPO EPOR ERBB2 ERCC1 ERCC2 ERCC4 ERCC5 ERCC6 ESR1 ESR2 ESRRA ESRRG F2 F2R F2RL3 F5 FAM120B FASN FBXW7 FCER2 FDPS FER FGF2 FGFR2 FGFR4 FKBP1A FKBP5 FLT3 FMO1 FMO2 FMO3 FMR1 FOLH1 FOLR1 FOLR2 FOLR3 FOS FOXO3 G6PD GAB1 GABRA1 GABRA2 GABRA3 GABRA4 GABRA5 GABRA6 GAL GAPDH GEM GFER GH1 GHR GIP GNAI1 GNAS GNB1 GNB3 GNGT1 GNRHR GPER1 GPNMB GPRC5A GPT GPT2 GPX1 GRAP2 GRB10 GRB2 GREB1 GRIA2 GRIK2 GRIN2A GRIN2B GRIN3A GRIP1 GRK5 GSK3B GSR GSTA1 GSTM1 GSTM3 GSTP1 GSTT1 GTF2A1 GTF2B GTF2E1 GTF2F1 GTF3A HBA1 HBB HCK HDAC1 HDAC2 HDAC3 HDAC6 HDAC8 HDAC9 HHEX HIF1A HLA-A HLA-B HLA-C HLA-DPB1 HLA-DQA1 HLA-DQB1 HLA-DRB1 HLA-DRB4 HLA-DRB5 HLA-G HMGB2 HMGCR HMGCS1 HOXB13 HPGDS HRAS HRH1 HRH2 HRH4 HSD11B1 HSD11B2 HSP90AA1 HSP90AB1 HSPB1 HTR1A HTR1B HTR1D HTR1E HTR2A HTR2B HTR2C HTR3A HTR3B HTR4 HTR6 HTR7 IGF1 IGF1R IGF2 IGFBP3 IKBKB IL12B IL17RB IL4 IL6 IMPDH2 INHA INPPL1 INS INSR IRS1 IRS2 ISG20 ITGA2 ITGA2B ITGB3 ITK ITPA JAG1 JAK2 JUN KCNE1 KCNE2 KCNH2 KCNH6 KCNH7 KCNJ1 KCNJ2 KCNJ5 KCNMA1 KCNN4 KCNQ1 KDR KISS1 KISS1R KIT KITLG KLF4 KLF9 KLK15 KLK6 KNG1 KRAS KRT13 KRT7 LCK LDLR LEP LIG1 LIMK2 LIPC LIPF LPL LRP2 LTC4S LYN MAN1B1 MAOA MAOB MAP2K1 MAP2K2 MAP2K4 MAP3K1 MAP3K5 MAP4K1 MAPK1 MAPK14 MAPK3 MAPK8 MAPKAPK2 MAPT MATK MAX MBD3 MC2R MCHR1 MCL1 MECP2 MED1 MED12L MEF2C MGMT MITF MKNK1 MMP1 MMP2 MPO MSH3 MTA3 MTHFD1 MTHFD2 MTHFR MTHFS MTOR MTR MTRR MTTP MXD1 MYC MYH6 MYH7 MZF1 NAT1 NAT2 NCF4 NCOA1 NCOA2 NCOR2 NDUFS2 NDUFS3 NDUFS7 NET1 NF1 NFE2L2 NFKB1 NNMT NOS1 NOS2 NOS3 NPM1 NPPA NQO1 NQO2 NR0B1 NR1H2 NR1H4 NR1I2 NR3C1 NR3C2 NR4A1 NRP2 NT5E NTRK1 NTS NTSR2 NUSAP1 OGG1 OPRD1 OPRK1 OPRL1 OPRM1 OXTR P2RY1 P2RY12 PABPC1 PAPSS1 PARK7 PARP1 PAX2 PCLAF PCSK9 PDE1A PDE1B PDE4A PDE4B PDE4C PDE4D PDE7A PDE7B PDE8A PDE8B PDGFRA PDGFRB PDK2 PDPK1 PDZK1 PEAR1 PELP1 PGD PGR PHB1 PHLDA2 PIK3C2B PIK3CA PIK3CG PIK3R1 PIM1 PKD1L3 PLA2G1B PLA2G4A PLCB1 PLCB2 PLD1 PLD2 PLK1 PNLIP PNOC PNP POLG POLR2A POMC POR PPARA PPARD PPARG PPARGC1A PPL PPP2CA PPP2R5D PPP5C PRKAA1 PRKAA2 PRKAB1 PRKAB2 PRKAG1 PRKAG2 PRKCA PRKCB PRKCD PRKCQ PRKN PRLH PRLHR PSMC4 PTEN PTGER1 PTGER2 PTGER3 PTGER4 PTGES PTGFR PTGIR PTGIS PTGS1 PTGS2 PTK2B PTPA PTPN11 PTPN6 PTPRO RAC2 RAD23B RAF1 RALBP1 RARA RARB RARG RARRES1 RB1 RCAN1 RELA RET RETN RGS2 RHEB RNASE3 RPL10L RPL11 RPL13 RPL13A RPL15 RPL19 RPL23 RPL23A RPL26L1 RPL3 RPL37 RPL8 RPS6 RPS6KB1 RRAS2 RSL24D1 RXRA RXRB RXRG S100A4 S100P SAA1 SCD SCN10A SCN4B SCN5A SCN9A SCNN1A SCNN1B SCNN1G SDC2 SERPINA3 SERPINE1 SERPINF1 SETD4 SFN SFRP4 SH2B2 SH2B3 SHC1 SHMT1 SIK1 SLC10A2 SLC12A1 SLC12A2 SLC12A3 SLC12A4 SLC12A5 SLC19A1 SLC19A3 SLC1A1 SLC22A1 SLC22A16 SLC22A2 SLC22A6 SLC22A8 SLC29A1 SLC30A8 SLC35A2 SLC46A1 SLC5A8 SLC6A2 SLC6A3 SLC6A4 SLC7A11 SLCO1A2 SLCO1B1 SLCO1B3 SLCO1C1 SLCO4A1 SLCO4C1 SMARCA4 SMARCB1 SMARCC1 SMARCC2 SMARCD1 SMARCE1 SMN2 SMURF1 SNAI1 SNAI2 SNCA SNTA1 SNU13 SOAT1 SOCS1 SOCS3 SOD1 SOD2 SOS1 SP1 SPG7 SPINK4 SPRED1 SPRED2 SRC SRD5A1 SREBF1 SREBF2 SST STAP1 STAT1 STAT3 STAT5A STAT5B STMN4 STUB1 SULT1A1 SULT1A2 SULT1A3 SULT1A4 SULT1B1 SULT1C2 SULT1C4 SULT1E1 SULT2A1 SULT2B1 SULT4A1 SULT6B1 SUMO1 SYK TBX21 TBXA2R TBXAS1 TCL1A TCN1 TDP1 TEC TEP1 TERF1 TERT TFF3 TGFB1 TH THRA THRB TLR4 TNF TNFRSF17 TNKS TNNC1 TOP1 TOP1MT TOP2A TOP2B TOR1A TP53 TPBG TPH1 TPMT TPO TRIM25 TSC1 TSC2 TSC22D3 TUBA1A TUBA8 TUBB TUBB1 TUBB4B TUBD1 TUBE1 TUBG1 TXNIP TYMS TYR UBE2I UBE2L3 UCHL1 ULK3 VAV1 VCAM1 VDR VEGFA WDR7 WT1 XDH XRCC1 XRCC3 XRCC4 XRCC5 XRCC6 ZAP70 ZBTB16 ZFP36L2 ZWINT
